Gene lists read by software from the paper's tables and supplementary files (Rummagene). Names were converted to human gene symbols, whatever the organism studied; row order is not kept.

Genes (5): CPLX2, DPYSL2, FES, PCLO, SEMA4A
Column: 41598_2017_Article_7746.nxml--Unnamed_0
Caption: The 4**2**  Coexpression of the synaptic vesicle components (CPLX2 and PCLO) and the semaphorin signalling components (SEMA4A, PLEXINB1, CRMP2 and FES) with (A) TAS1R3-GFP, (B) 5HT and (C) GAD1-GFP in circumvallate papillae taste cells of miceTarget proteinCPLX2PCLOSEMA4APLEXINB1CRMP2FESB: Number of taste cells expressing 5HT and target proteinsC: Number of taste cells expressing GAD1-GFP and target proteins

Paper: PMC5548921
